Paper: PMC12532680
Source: Rummagene, which extracts columns of genes from supplementary tables. Genes are given as human symbols even where the study used another organism, and not in the table's order.

Column: 253_2025_13626_MOESM1_ESM.pdf-94-MST27
Genes (18): ATP23 CHEK2 CYP19A1 DTD1 EBNA1BP2 EXOC5 EXOSC9 ISCU MPST MTM1 NDC1 NUP85 PAK1IP1 PUS7 RAX THOC2 TRMT10A UBE2M

Column: 253_2025_13626_MOESM1_ESM.pdf-106-PEX18
Genes (20): CIAO3 COX16 CPS1 DLX2 GET3 LSP1 MRPL58 NBL1 NR1I4 PEX3 POMP RBPJ RTL1 SLC1A2 SLC6A3 SND1 TAAR1 TMC1 TMEM63C UBE2N

Column: 253_2025_13626_MOESM1_ESM.pdf-202-THI80
Genes (14): DUSP12 EDA HSPE1 LNP1 NUP85 NUS1 PIGQ PLP2 PREB TEAD2 TTK VPS18 VPS41 VTA1

Column: 253_2025_13626_MOESM1_ESM.pdf-220-BEM1
Genes (22): ARFGEF1 BUD23 CACNB4 CCL1 CCT2 CCT3 CCT5 CCT6A CCT8 CDC123 CDC16 CDC23 CDC27 CDC34 CDC37 CETN3 CNOT9 DIDO1 NR1I4 RBPJ RNF20 SLC12A2
